Paper: PMC2650800
Source: Rummagene, which extracts columns of genes from supplementary tables. Genes are given as human symbols even where the study used another organism, and not in the table's order.

Column: pone.0004696.s002.xls-L_235-Symbol
Caption: (L606, two-class, data not shown) and a list of 235 clones (L235, three-class, see **Table S2**)  Descriptive statistics and annotation of differentially expressed genes from L235.(0.21 MB XLS)  Click here for additional data file
Genes (195): MESD, BIRC2, ALG3, CLDN6, PLCB4, RTL8C, NDUFB5, TGOLN2, FBXO9, CD44, PIGM, LOXL2, FOXRED1, SCAMP2, TFPI2, TMEM41A, SPARC, ANKLE2, EPB41L1, METTL22, ELMOD3, RNASET2, NRAS, SLC35E1, EEF1B2, RAB40C, TSC22D1, PTN, EID1, MTCH2, CRB3, CTSL, ACVRL1, SRPRA, SNRPA1, CTPS1, TICRR, CLMN, GPR15LG, IQGAP1, EI24, COL9A3, NFRKB, DPAGT1, TGFBI, ATP1A3, NASP, PSMA4, CALML4, HPRT1, TSPAN1, ELAC2, PHACTR1, CENPN, NR1H3, NOCT, RAB13, EIF4EBP1, IDH3A, HAX1, FDFT1, PLAAT3, RERG, PSPH, FPGS, LTF, CCDC28B, SUCLA2, PFN2, TMEM14B, TFRC, SLC29A3, RFC4, EIF4A2, PCGF6, APPL1, CA12, PRAF2, PDHX, NDUFS7, MMP14, TULP1, HOXA5, CALHM2, ICAM1, PSEN2, CDKN2A, FXYD5, CRELD1, YWHAQ, GNB5, MRPL45, ALDH3B1, TMED2, DBNDD2, RPN2, ELL3, HCFC2, MPHOSPH6, HEXA, REEP5, EFNA1, THBD, TMEM51, THEM6, SEC61B, GOT1, SIKE1, CD82, NBN, PIP, HARS1, TLNRD1, BMP7, TEAD4, CAP2, COMMD9, WAS, GFUS, SFXN5, SLC75A1, ICA1, GAMT, TMEM14C, RCAN1, GLUL, SACK1D, NDUFS2, TCF25, EIF4A1, DCAF6, KDM2A, GLUD1, KMO, GPATCH2L, BAG1, ZNF655, BAD, G6PD, MARCHF3, B9D1, USP30, SEC22B, SLC1A4, RBMX2, IL17RC, NNMT, SAT1, SC5D, DUSP14, GLRX, UCP3, GABPB2, CEP250, WRNIP1, TSR2, GPR107, GLYR1, GPKOW, HDAC3, BNIP2, NAA10, ITGB6, ATP6V1D, B4GALT4, GABARAPL1, LTBP1, TNNT1, ANXA9, SLC2A1, ACOT2, CARD19, CHMP4A, GSG1, ACAT1, BLOC1S4, VPS37B, MID1IP1, LGALS8, GOLGA7, CCND3, SNRPN, ATP6AP2, PPM1G, BDH1, ARL4A, DHRS3, PRAME, GALNT10, TMX3, GDF5, RAMP1, PEA15, HLA-E, COCH
